Paper: PMC12618076
Gene lists read by software from the paper's tables and supplementary files (Rummagene). Names were converted to human gene symbols, whatever the organism studied; row order is not kept.

Column: jci-135-184514-s056.pdf-13-DNAJC8
Genes (5): NRIP1, ETV2, TRIM58, LANCL3, RAB12

Column: jci-135-184514-s056.pdf-17-Target_gene
Genes (9): SELP, ARL4C, ABHD13, KCNIP3, CLEC10A, UBE2QL1, ATP5ME, MRPS7, RPS16
